Paper: PMC11156867 (part 1 of 5)
Gene lists read by software from the paper's tables and supplementary files (Rummagene). Names were converted to human gene symbols, whatever the organism studied; row order is not kept.

Column: 41467_2024_48491_MOESM6_ESM.xlsx-Figure_7b-Type_I_hair_cell_lineage_transcription_factors_related_to_Figure_7b; 41467_2024_48491_MOESM6_ESM.xlsx-Figure_7c-Type_II_hair_cell_lineage_transcription_factors_related_to_Fig_7C
Genes (641): ZNF514, BCL11A, ZBTB14, ZNF688, THAP2, HEY2, ZNF576, TSC22D2, ZNF7, PAX2, TADA2A, ZNF280D, LEF1, STAT2, EHF, NFATC1, BCL11B, THYN1, ZNF169, ATF1, TSHZ1, BBX, FOS, NFIB, TP73, THAP1, ID4, FOXJ3, ARID5B, SFPQ, SP100, ZNF595, CLOCK, SP3, DEAF1, IRF3, FOXG1, ZNF433, ZNF799, ARID4A, BATF3, TERF1, MIS18BP1, SP140L, ZNF217, ATF2, ZNF358, SOX21, EGR3, STAT6, ZNF844, HMBOX1, CEBPG, MAX, ZNF608, PARP12, CAMTA1, HMGB1, HIVEP3, PIAS2, RXRB, GATAD2B, ZNF692, MECP2, MNT, THAP11, ZNF32, MBD4, ZNF653, HOMEZ, VEZF1, ZNF680, FOXK2, ZNF765, BAZ2B, ATF6B, CENPS, TEF, ZNF660, TCF25, PIAS3, ZNF431, ETV6, HMGXB4, ZSCAN30, TFDP1, TFAM, ZBTB21, STAT3, ZNF664, GTF3A, MITF, FOXN3, MYBL1, ZNF75A, ZNF33B, MYEF2, GTF2IRD1, ZGPAT, CREB1, ZNF567, ZNF622, ZNF462, CUX1, CSDE1, SALL2, NR1D2, NR1H2, GPBP1, CSRNP1, SMAD5, ZBTB8B, ZNF880, CREM, HES5, PURA, DLX6, ZNF559, HMGXB3, ZNF609, TUB, CDIP1, CEBPD, NCOR1, KLF11, ZNF726, MAF1, THAP3, ZFP36L2, PIAS1, HMGB3, XPA, ZNF84, MYNN, CREBRF, SREBF1, GLIS2, ZNF827, ZNF544, KHSRP, ZNF385B, ARID1B, ZNF883, MAFF, HMX2, SOX11, RERE, BHLHE40, SOX5, BCLAF1, ZNF611, PRDM11, FOXP4, ZNF665, NPAS3, ZBTB22, HMGA1, ZNF445, BMAL1, TFDP2, GLIS1, ZNF721, ZNF483, KLF3, TFB1M, CENPA, SETBP1, ISL2, HOPX, TBX3, NPAS2, SMAD1, ZBTB24, NFIX, OVOL2, CSDC2, ZNF280B, ZSCAN29, MEIS2, TSC22D3, NR6A1, NFIC, IRF1, FOSL2, EGR1, HSF2, ZBTB20, RFXANK, TCF7L1, ZNF841, KIAA1549, EBF3, FOXO1, SMAD7, DLX5, ZNF141, TOX4, ADNP, NR2F1, PHB1, KLF4, ARID4B, USF3, ELF1, SMAD9, RFX3, ZNF524, CSRNP3, ZNF511, RORC, MIDEAS, ATF4, ETV5, ISL1, ETS2, CCDC88A, ZNF793, SETDB2, ZNF493, EGR2, ATF3, ZNF22, ZFP91, ZNF652, ZNF385A, ZNF254, ZNF395, ZNF354A, FOXJ2, MGA, ZNF3, ZNF605, GABPA, LRRFIP1, KLF15, ZNF91, PKNOX2, ZNF267, NR4A2, BAZ2A, POU3F2, ZNF711, YBX3, ZNF83, CSRNP2, BCL6, ZNF579, CASZ1, RORB, CENPX, FOXJ1, HEYL, MLXIPL, DDIT3, AFF4, IRX6, NR2F2, KLF9, DNAJC1, LRRFIP2, ZNF415, ZNF618, CEBPZ, ZNF28, TCF4, ZNF429, PBX3, SOX1, MYSM1, YEATS4, ZNF24, ZNF800, SOX4, SMARCA1, STAT1, ZNF248, ZSCAN1, ARID3A, PLAGL1, THAP6, ZNF414, BACH2, SALL3, AEBP2, ZNF441, ZBTB7A, ZNF521, DNAJC2, ELF3, MAFA, YBX1, ZBED1, ZHX3, ZNF214, ZNF599, ZFTA, FOSB, POU4F3, JUN, ZNF701, ZNF76, REST, RARB, SMARCC2, PHTF1, FOXN2, ZNF93, SOX15, CEBPB, TCF7L2, USF2, ZNF263, ZNF444, ZNF90, ATOH1, TCF7, SP5, KLF7, SLC2A4RG, TFAP2A, ZBTB40, ZNF497, ZNF789, NFAT5, ZNF503, KRABD5, KLF5, DMRTA1, ZNF227, ZBTB44, ZNF581, TCF12, ZNF219, SIX1, MTA3, ZNF506, ATMIN, REPIN1, MXD4, ZNF737, POU3F3, MAFK, ZNF257, LYAR, ZNF718, SOX9, ZBTB16, PRDM16, MZF1, ZNF790, ZNF124, ELF2, RELA, EPAS1, NCOR2, ZNF584, GFI1, ZFHX4, TOX3, ZNF208, ZNF100, ATOH8, ZNF92, ZHX1, ZKSCAN1, MAF, CREB3, TEAD2, IRX5, TTF1, ZNF277, ZNF33A, ZFP62, ZBTB8A, FOXP1, RELB, ZNF117, RBCK1, ZNF528, GTF2IRD2, RFX1, ZNF580, ZNF853, ZNF423, ZNF85, KLF12, GRHL2, NFIA, SIX2, JUNB, NFXL1, ZNF112, TSC22D4, LITAF, ZNF69, MBD2, NFYB, IRF9, ZBTB43, ZFP30, CARF, ZNF518B, NFIL3, ID2, ZNF516, CAMTA2, ZNF334, NFE2L1, ZSCAN18, IRF2, ZNF37A, THAP4, ZNF770, PBX1, ZNF322, ZSCAN16, THAP7, RCOR3, ZMIZ1, ZNF736, CREBL2, HMG20B, THAP12, KLF10, TEAD1, CREB3L4, ZNF766, HIF1A, EBF1, RARA, SMAD4, ZFP82, NR2C1, MXI1, FOXO3, ARID5A, ZNF717, SMAD6, SON, AFF1, WIZ, ZNF326, ZNF787, ZMIZ2, ZNF626, NFE2L2, ZNF846, TSHZ2, SOX13, ZFHX3, DACH1, MLLT10, ETS1, TFEB, ZNF432, ZNF438, ZBTB1, SREBF2, ZNF682, SMARCE1, TBX19, ZNF292, ZNF446, CREB5, CTCF, ZNF585A, FOXO6, IRF7, AHR, ZNF19, ZNF678, PBRM1, NR4A3, JUND, KLF16, RUNX1, LHX3, CC2D1A, SP110, SRF, FOXK1, ATF7, ZNF226, THAP5, GATAD1, ATF5, HMX3, ZNF384, ZNF706, KLF2, ZNF487, ZBED3, ZNF181, ZNF107, NME2, RORA, TFAP4, THRB, ZNF135, BHLHE41, MTA1, ZNF610, SNAI1, SALL1, SMAD3, HIC2, NCOA1, DBP, ZNF587, CEBPA, RXRA, ZNF75D, ZNF480, SATB1, MLXIP, PURG, IRX3, GLI4, NR4A1, IRF6, ZNF644, ZFP36L1, ZNF286A, NFRKB, NR3C1, DMTF1, BACH1, NR1D1, SOX6, HMGB2, ZNF195, ZNF333, TBX2, ZNF250, ZFP14, NFE2, KLF6, TGIF1, ZFY, KMT2C, L3MBTL3, ZNF397, YY1, NRL, MAZ, CBFB, XBP1, TFE3, DACH2, TULP4, TOX, RBPJ, FOSL1, SOX10, GATA3, RREB1, GABPB1, ZNF670, ZNF165, ZNF25, IRX2, LCOR, CAPN15, ZBTB3, MXD1, ZBTB38, ARID1A, ZNF616, IRX1, ZNF577, HIF3A, HEY1, MAFG, ATF6, SMAD2, SIX4, ZNF318, CREBZF, ETV1, ZNF620, ZNF625, ZNF43, SOX8, TSC22D1, GCFC2, SOX2, THRA, UBTF, GON4L, GLMP, ZNF708, MIER3, MESP1, L3MBTL4, ZNF532, ZNF677, MSC, ZNF148, FOXC1, ID3, ZNF518A, CARHSP1, TRPS1, ZNF568, ZXDC, ZNF430, CREB3L2, CNBP, POU2F1, ZNF821, ID1, RLF, NR2F6, ZBTB47, TAX1BP1, NFATC4, PLSCR1, SP2, HBP1, SUB1, SP1, BMAL2, ZNF836, PATZ1, ZNF302, ZNF675, ZBTB5, ZFPM1, ZNF791, PRDM2, ARNT2, TP53, RFX2, ZNF536, HES1, PKNOX1, TCF3, GTF2I, EMX2, ZNF582, ERF

Column: 41467_2024_48491_MOESM6_ESM.xlsx-Figure_S4c-Unnamed_1
Genes (527): MYL6, MEI1, KIF1A, CAB39L, CTNNAL1, PEG3, LRRC18, SV2A, PAQR8, NSG1, ATP5MC1, KTN1, HSD17B14, TONSL, NCEH1, BOLA1, TRAPPC6B, GDA, TTLL3, MGAT4C, DAP, COPS2, MED7, ASB8, KCNJ13, UQCRH, LRPAP1, HS6ST2, C1D, CALML4, CCNJL, FAM149A, EPHA1, TSN, TMEM41B, TMTC4, BOLA2, ALDH9A1, PUM2, RSPH14, NCOA3, SLC25A39, UBA6, UNC119B, SLF1, CHAC2, CNNM2, AGPAT3, CDON, RTN3, DAD1, ECT2, RNF24, REM2, ATP5F1C, KLHDC8A, ZWINT, SCO2, OSTF1, ST3GAL1, FGD2, FHAD1, LRRK1, TMEM191C, WNT5A, KANK1, DIXDC1, NRSN1, BRSK2, ODAD3, ACP7, FUNDC2, H2AC16, ZCCHC3, TMEM238, CYRIA, DNAAF19, IMMP1L, PLAAT1, NDUFA13, SAXO2, LHB, ALDH3B1, ATP5MC3, LBH, INPP1, SNRNP25, LRRC8B, PCMT1, ATP6V1E1, NAB2, RUFY3, LY6H, SMCHD1, GEMIN5, ING1, DTD2, EDF1, GRHPR, SLC7A11, HS3ST5, EXTL2, TRAPPC2L, CCDC47, GPR27, PLCH2, TTC3, CFAP206, SHISA6, KRT222, EEF1E1, RPL35, VCF1, TRAPPC2, RGS9, RABGEF1, ATP5PB, MYH13, ATP5F1A, CNIH2, REEP5, P3H4, CHCHD2, TANGO6, ARHGDIG, MRPL18, LY75, C12orf57, ATE1, GAPDH, FUZ, TM6SF1, LRRC42, MPHOSPH8, HDGFL3, SGSM2, TACSTD2, GAA, BMP3, PCBP1, ELOF1, RPS15, ARL6, SEC14L1, SYS1, IFT80, ZC3H8, DUSP14, SLC23A2, TAFA5, RPL17, HECTD1, ATP5PO, SPP1, ASPHD2, AK1, TMEM170B, GPR155, SSR3, SYNPR, CACNA2D4, BTBD9, POU4F2, CYC1, CLDN14, PLCD3, MEF2A, PLXNA4, PACSIN1, PJVK, PIGX, SSBP2, PAFAH1B2, MIPEP, ATP5MG, VRK2, TRIM37, EID1, AURKAIP1, TIMM13, TRAPPC3, LMLN, ABLIM2, EFHB, ATP11A, TOMM7, MRPL52, RAMAC, NIPAL1, GATD1, LRFN4, CPED1, SNRPF, TAOK3, GADD45G, DRC3, SPATA7, RRP1, PARP6, PTP4A3, MRPL20, ATP5IF1, SRPK2, ATP5F1E, OSBP2, APLP1, PSMC1, KRT20, SERF1A, MAP4K4, AGTPBP1, SF3B2, ENDOG, NDUFB3, STAG2, DDX6, NEMP1, FAM13A, TBC1D9, COX7A2, KCNE2, SRGAP1, TTC33, CDH15, ITGB7, PPP3CA, GSTM5, TMEM101, NMNAT3, MYO15A, COX6B1, FHIP2A, EFCAB6, PYGO1, BEST1, OTUD7B, B9D2, BCL2, IFIT1, CDKL4, CHRAC1, SLC10A7, SPRED2, MRPL33, ATP5MF, ERICH2, CIAO2B, TCP1, SYPL2, SUDS3, ANO3, PNRC1, TRDN, KCNA7, IMMP2L, DDRGK1, VDAC2, SESTD1, POP5, BRAF, CLU, DIABLO, RPSA, NDUFC1, UBALD2, YIF1B, CMTM4, SFR1, HCN1, TMCC2, ZNF106, SUCLG1, ZNRD2, OSBPL11, TTC24, DNAJC15, ISOC1, NF2, NBEAL1, MAPK10, GNPTG, HNRNPUL2, TUNAR, SLC4A4, SYT2, TGM7, KRT23, MSH2, NDUFA12, SULT4A1, TMEM107, SELENOI, POU6F2, ANO4, INTS10, RNF150, RTN2, DNAAF2, MRPS33, CYGB, MORN1, ICA1, UQCC3, PIK3R1, TNFAIP1, PIGQ, TCF20, AMFR, CCDC107, TMEM41A, UBE2QL1, DNAH10, TRIM9, VEPH1, EYA4, MSL3B, FBXL4, CFAP251, SEC11A, CEP19, ESPNL, DNASE2, ACSS2, RALGAPA2, RPL12, PSMB4, ATP2B4, H2AC25, FNDC5, SKP1, RACK1, BCKDHB, F8, RDX, ENO2, KRTCAP2, MGAT5B, LDB3, SDHD, PSMD6, KALRN, BRSK1, TBC1D7, ATP1A1, DLGAP1, GLDN, PEX14, LPIN2, MRPS24, ATP5F1B, FANCA, SGPP1, AIF1L, MACROD1, UBE2U, CLIP4, ATP5PD, APLP2, TIMM8B, RPL27, HARS1, RASAL2, CCDC6, TCP11, SUSD4, CRELD2, MAN1A2, PNPLA3, MCFD2, MRPS11, SRP72, PDCD5, ZMIZ1, TUFT1, PSMA7, HYPK, ASIC1, FTL, GABARAPL2, USP25, EMB, MAEL, CPLX2, TM9SF3, TGM5, TMEM179, CHST9, BTRC, SLC25A25, CBLN4, LRRN1, PDE5A, TMEM59, ETFB, MYH4, SGSM1, CHCHD6, YBX3, KIT, SGK1, ROMO1, SPRYD3, ZCCHC12, RBCK1, PTPRM, SMAD3, KCNH7, DOCK3, CST6, ATP2A2, PRMT3, SCX, PSMA6, GSTM1, GXYLT2, SMAD7, AGPAT4, LZIC, RPAP3, KCNA10, DDT, LAMC3, PFKM, OTUD3, IFFO2, ANKRD37, RIC1, RGL1, ENO1, SNU13, USP46, SLC39A6, ENPP5, ERO1B, INPP5F, NDUFS5, AP1AR, CBS, MRPL34, SYNE1, EIF3F, UQCRC1, RAPH1, OOSP2, ACBD7, PPFIBP2, SMIM7, ENO4, HIRIP3, UACA, SLC25A4, FAM110C, CUL3, COX7C, SLC7A4, CNTNAP2, CANX, RARA, SLC5A3, PURB, FTH1, TOMT, KHDRBS3, COMTD1, ACSL1, FBXO2, LMBRD1, CRIM1, CFAP161, ATP5PF, NRXN2, IPO5, LMAN2L, TUSC3, LIPH, CHURC1, PGLS, NDUFB4, TPPP, CNOT8, COQ7, FAM216A, UGP2, YWHAE, SLC25A19, HSD17B7, CPNE9, ADGRD1, EYA1, PRDX5, PLXNA2, NEK2, CAMK1, RBBP4, ABCA2, WDR12, SLC38A2, CFAP65, DTNBP1, SELENOW, EEA1, RCBTB2, SMIM1, SH3GL3, DENND5B, SIX2, RPS17, CYP7B1, VLDLR, TTC7A, LRRC51, NDUFA7, ATP5MK, CLIP2, TIFA, ARFGEF1, LHFPL4, ATP5ME, CLN6, TSEN2, DRC11, MTMR7, TMEM184C, GTF3C4, ZYX, MRPS18A, RAB11FIP3

Column: 41467_2024_48491_MOESM6_ESM.xlsx-Figure_S4c-Unnamed_4
Genes (1465): IFTAP, TTC38, JKAMP, HDAC10, EPRS1, PGPEP1L, HSP90AB1, SDHAF1, UBASH3B, CFAP96, MICAL3, NHLRC4, MRPS7, SERINC3, NDUFB2, SEPHS2, ROGDI, PNMA8C, ABTB1, IDH3B, MXD4, CCNB1IP1, MED25, ZFYVE9, ARHGAP18, TST, FBXL15, RORA, MFHAS1, GADD45GIP1, MSANTD1, PDPK1, SHPRH, UQCRFS1, MRPL57, CIB2, GAMT, HSPA1B, DNAAF4, COPZ1, AKIRIN2, CD46, LRWD1, RANBP2, HSPA4L, GLI4, ZNF511, FKBP3, GPANK1, ABCA10, PSMB5, RBM38, NCS1, GABRG1, CHID1, CHCHD3, FLYWCH1, FSTL5, HEY2, RNPEP, PSMB7, GLT8D1, TRPM8, IQCE, ATG12, RNF216, PIERCE2, FAM227A, PVALB, SURF1, CRMP1, PGP, TMEM33, LRRC34, SATB1, TMC2, BTBD7, TCEAL4, FASN, XTBD1, PLD3, POLR2L, LMNB1, DNAJA1, NDUFB6, STAU2, WDR19, FDFT1, VSTM2L, RRP8, CDK10, SULT1C4, LBR, VPS29, FARSA, DNAAF1, TCOF1, CA7, TMEM120B, ORAI2, MAD2L1, GOLGA4, CCNDBP1, PIN1, SMC6, CDH8, PHF1, RAB36, PKNOX2, UQCC2, EIF2AK1, SCCPDH, MOB2, TRIP11, ZNF318, RABEP2, HTT, LRP8, GET1, SPMIP6, CTXND2, TMC3, RALGPS2, PKIA, R3HDM2, SCML1, CHD4, LRGUK, NFS1, PHF20L1, LYRM9, DNAJB11, SPART, LRRC20, EIF1B, GSTM4, DTX3, DYRK2, C22orf23, MBIP, HNRNPF, SAMD15, ARL2BP, SMIM18, CDK8, FANCL, SERPINB6, IMP3, CFAP95, HNRNPK, PRMT6, CCT6A, RPN1, BOLA3, TUBA1A, CIBAR2, COQ10A, DCLRE1A, TTLL9, IP6K2, CTNND2, TJAP1, PRR16, CD79A, CHST11, TOMM34, PSEN2, STPG1, KLHL4, TAF9, IFT57, ANKRD42, KATNAL2, FKBP2, LAMTOR1, PPM1J, NEURL1, TMEM11, DNPH1, MMD, SNTG2, SMARCE1, NHLRC2, DDHD1, DGCR6L, SNAPC1, CLTC, STARD4, SRM, LSM7, MB, RBM23, TMEM219, WRAP53, S100A13, NDUFS8, HACD3, CFAP45, C2orf80, INSYN1, DNAH11, KBTBD11, TM7SF2, RHOT1, DCDC1, KLHL8, FBXL17, FRY, LRRC53, TOP2A, ARFRP1, MPHOSPH9, DCTN2, PKN1, KLHL12, TMEM134, TM9SF2, MAP3K5, PSMD4, RNF6, YWHAB, RFC2, CDC123, PPM1K, RRN3, IER3IP1, TIMM17B, CEP15, CLBA1, GLS, BIRC2, RING1, EDRF1, ACBD5, MAK, CLCN3, CAP2, SECISBP2L, HIPK1, PRNP, GCLM, MRPL40, SNAPC5, FAM131A, DLD, MAGIX, FAM229B, CDC42, PINK1, EVI5, SLC16A7, ROPN1L, FSD1L, DUSP15, CFAP52, TCEAL2, DHX9, GSTP1, PPP1R7, AMPH, LRRC23, GPI, GPD1, POLR1D, SMIM14, SSR4, OSBP, MT3, STXBP3, CFAP65, RSBN1L, TM2D3, TFDP2, RPAP2, ANAPC5, TRMT10C, MTX2, GRAMD4, STRIP2, ZSCAN18, PDLIM3, CCDC136, NAT14, ARFIP1, USP48, MISP3, HSPA1A, UBAC1, NAP1L5, KRT10, CRACDL, CCDC170, KIAA0232, TMEM115, MOB3B, ISOC2, EFHC2, USP7, PLAAT3, NCALD, LRRN3, ABCA4, COPRS, TCEAL1, CCDC81, CTBP2, MRPS10, CISD2, SPINT2, ZNF474, TCERG1, OSBPL3, HSPH1, CCDC167, TSPYL1, DNM1L, NPDC1, TRIM44, CHORDC1, MINAR2, NELFCD, NME3, UQCC1, AKR7A2, C2CD4B, WNK1, C19orf81, CCDC150, PRR15L, TNRC6B, FAAH2, TMPRSS3, EMX2, UBE2E2, TPM1, KIF5A, KPNA5, TOM1L2, TSLIG3A, MAP2K2, MAGEF1, NRIP1, PAK5, MED31, UPK3A, H3-3B, DYNLT4, NRXN1, CNR1, KIAA2013, GAL3ST3, MYO15A, PTRHD1, HIKESHI, LYST, SCN3B, MMP24OS, ZNF593, LMO1, DEAF1, DOCK4, PSMC5, RTCB, CNTRL, RAB1A, RFXANK, CASD1, GLRB, MED16, ARMC3, APOO, TMEM255B, EPN3, ECRG4, C7orf57, CCDC28B, PLA2G12A, SEMA6D, HSD17B10, PLEKHA3, SGK3, CDS1, DHRS7B, FAM50B, CDCA7L, SERPINI1, NDUFB1, RABL2B, METTL15, COX11, CFAP157, GFM2, C1GALT1C1, CDC14A, LRRC41, ATP5IF1, HTATSF1, ABITRAM, LIAT1, CHLSN, PIH1D2, TMEM215, SNTG1, VASH2, MZT2A, COL9A2, CFAP263, DNALI1, ITSN1, EEF1A2, GTF3C1, KCNA5, ICMT, H4C3, GNL1, SLC25A11, PDE6D, VPS51, ATP8B1, SIRAL2, CARS2, HIPK2, AKAP1, COPS4, HSH2D, PIK3CB, ULK4, RBM24, YIPF4, CLASP1, HNRNPH2, AFAP1, C1orf232, RAMAC, CYTH2, TBL1XR1, RBPMS2, ATP2C2, GALNT18, INO80, RIIAD1, CMSS1, PPIG, CAAP1, GOT1, WHRN, DYNC1H1, TP53INP1, GLYR1, COPS3, PIERCE1, LIN7B, SMC1A, NAALADL2, UCHL3, TMEM231, ZNF444, ATOX1, KMT2A, PTRH1, RPL4, CERK, ATP6V1F, ATP6AP1, GSDME, ECI1, PCBP2, FRMD3, SNRPB, ATG9B, RASGEF1B, PPP1CB, HLA-E, RIPOR2, ETV5, MACROH2A1, GSS, ANAPC16, SECISBP2, AKT2, NTPCR, LPIN1, PI4KA, SMIM22, ATP2C1, PODXL2, RPA3, RNF141, NDUFAF3, SPATA17, NCOR2, MSMO1, ATP5F1A, C11orf58, NDEL1, KCTD17, POLR2H, NPTX2, PPIA, ANKRD54, SNRPN, HSPA12A, CDH22, LGALSL, IFT52, VPS13C, DNAJA4, MBOAT2, GLO1, TOP1, COPE, HSF2, MAPRE3, GRK5, PFDN1, PTGES3, ATG4D, CHCHD1, COX14, XPO1, CTNNBL1, BCO2, MZF1, HSBP1, KLHDC2, VCP, SVBP, MAGI1, MFSD12, SPAG8, TKFC, ZSCAN30, CFAP276, ZNF277, CDC45, SYT7, SPATA33, CRABP1, FBXO9, NUDT14, MTCH1, NDUFA3, THRB, HSP90AA1, SLC4A10, FAABTP, DRC7, RABL2A, GCNT2, NSD3, CFAP107, PTGES2, VWA3A, PIP4P1, GOPC, RABL6, HSD17B8, SSBP4, SARAF, CHGB, PASK, GSKIP, CCPG1, SPATA20, VPS13D, NHLRC3, KCNC2, OXR1, YIPF6, FGF13, NDUFA11, PARD6A, SLC25A23, RBM5, NDFIP2, SELENOO, FAM81A, TERF2IP, RAB1B, PHYHIPL, QDPR, MBOAT7, CIRSR, CIMIP4, C20orf96, CNKSR2, DNAI7, EMC3, BBS4, CNTFR, REEP2, DENND3, BCAM, EDEM3, TRIM23, ATP6V1H, PHLDB3, HSPA4, ODC1, ZNF441, STARD10, RTN4RL2, CIMIP1, MAP1B, TMEM165, DYNC1I2, TBC1D14, PDE7A, WNT16, MTPN, ACTR6, GPX2, RNF5, ODAD1, RC3H2, VPS35, ADCY9, MPST, ZMIZ2, CCDC60, CFAP300, TIMM10B, GPATCH2L, DYRK1B, WIF1, ATP5F1B, CEP85L, MICOS13, CCDC24, FGGY, NSUN5, PPP1R13L, GARIN5A, ITFG1, MRPL11, HEXD, KLHDC3, SEMA6C, CDIP1, CDC34, HDAC5, C22orf42, LIPA, MRPS22, HDAC9, MACIR, PDHA1, ULK3, DOCK9, DHCR24, LRTOMT, YPEL5, ATP6V1C2, TXNDC15, NEDD8, EPN1, CAST, IVNS1ABP, ATPSCKMT, RSAD1, EIF1AY, TPBGL, PRR29, TIMMDC1, BTN2A2, TADA3, BLCAP, DAXX, NDUFS7, PALS1, ISCA2, PGA4, FDXR, INTS13, GLMN, RSPO3, LSM5, SPAG7, EFCAB14, CFAP47, CCT3, CKMT1B, H1-10, CACHD1, WDR18, PSMD8, ACSL4, PSMD2, SMC5, AP1G1, CBL, MAP2K5, LSAMP, RGL2, MRPS2, HDGFL2, NDFIP1, FCRL4, IFT43, KIF21A, DCAF8, NRDC, HMGCR, SUGT1, DNAAF6, EMC6, HSP90B1, NDUFA8, EIF5A, TP53BP1, ERO1B, ANO10, MARCKS, TMEM126B, KLC2, POLR3K, OXCT1, CAPS2, CCDC126, ERICH5, STOML2, RFX2, RHPN1, KCNIP3, NFU1, CFAP144, OMA1, ABHD14B, VPS8, REC8, CFAP90, NDUFA10, NCOA2, YWHAQ, FBXO7, PSMF1, NARF, MRPL54, UBB, ERG28, SKAP2, DCBLD1, NAA20, TAC1, TTC12, GTF2I, ING2, RPL7A, BCAT1, SCAMP5, PEAK1, PRKG2, MT-CO1, FXR2, DXO, RNPS1, DPP7, NSMCE3, STRAP, RNF8, PJVK, DNAJB6, CCDC85C, CUTC, LCA5L, ZNF487, DST, RBBP7, SMIM10L1, PCCA, KIF5B, CALCOCO2, DAAM1, SUZ12, GID8, ALG6, SIX4, PSMD14, TEX9, ODF2L, APEH, PAWR, SHTN1, MBP, EIF3D, PPP1R12A, DNAJB2, CFAP73, ARL4A, EIF1AX, C15orf61, ZSCAN29, TMEM254, GDI1, ENTPD6, SWT1, SYMPK, TTLL1, USP22, CBX6, DRG2, STX16, MDGA1, ZER1, UNK, B9D1, LPAR3, NPRL2, MANBAL, MSC, CYB561D2, ZDHHC4, SLC27A2, CIMAP1B, CHGA, AGPAT1, C5AR1, DIDO1, PIH1D1, SDC3, ATP5PO, NBEA, EXPH5, AP3S1, MPHOSPH10, DMAP1, ZC3H6, SELENOT, CFAP184, COMMD9, COX6C, N4BP2, MRPS26, MINDY4B, DAGLA, MZT1, TMEM145, LRRC49, C8orf34, S100A1, BLOC1S6, PCBD1, SDSL, SNU13, VSIR, NFATC1, EPHB3, ABCA6, TTLL10, SON, AP2M1, EEPD1, EBP, TXNDC9, HSPA8, NKAIN2, REEP1, NEDD1, MGLL, CLTB, KPNA6, RIBC2, CYB5D1, PCP4, GPATCH2, C5orf24, MVK, DDB1, UQCRQ, CPLANE1, ALKBH5, LDOC1, SCD5, RCC1L, H1-0, EIF4A2, ABCA9, DRC8, HDLBP, ARMC6, UBE2S, CRELD1, REX1BD, MAML3, RMND5A, JHY, ACOT7, NECAB3, PDLIM1, TMEM141, STK25, ZDHHC21, P4HTM, RHBDD2, TYW3, CAMK2G, UROS, DYNLT5, CD1D, ABTB2, MVD, ANP32E, FASTK, B3GLCT, TUBGCP4, IQCH, VPS28, OSBPL9, MTERF4, TRAPPC12, RNF149, VAMP2, SDHAF3, TMEM147, C11orf97, TRMT112, DRC3, ZBTB40, GGA3, SLC35H1, MT-CYB, MYEF2, MED24, GET3, NAALADL1, DOC2A, SFXN3, SEZ6L2, TCTN1, CNTLN, PRSS8, CFAP20, ENC1, STRN3, FIBP, NAP1L3, AGPAT2, ASXL2, UBE2Z, MALSU1, GOLGA8A, PPP1R1C, MLYCD, UTP11, MORN3, FAM241A, GLS2, EXOSC6, STK11, FBXO16, STUB1, THAP11, CBFA2T2, CFAP410, CDK2AP2, GLCCI1, CIMIP2C, FCHO1, AP3D1, NABP2, CYP2S1, SLC25A33, EIF4E3, RANGAP1, CCDC66, RAB26, CIB1, MRPS21, STK39, NT5C3B, CNIH1, NSF, ZCCHC17, CFAP57, LCOR, CACNA1D, LSM10, PSD3, CEP290, CKMT1A, SLC9A9, CCDC191, LRRC46, SCGB2A1, FAM13B, NHSL1, EMC1, PBRM1, STK16, C6orf136, C2CD2L, SSB, RAD21, FBXO15, SPAG17, PIGQ, DOCK2, ACOT8, SERINC1, LYRM1, SGCE, CYP4F22, TEX26, TMX4, ORAI1, CCDC13, ZNF446, ATF7IP2, ANAPC13, TMEM232, OTOF, EFCAB12, RPP38, EGLN1, FAM174A, IMPA1, TMEM184A, MEAF6, GUK1, NKAIN1, DCTN1, DESI2, WDR48, IDI1, PRKRA, C19orf38, AAMP, NR1H2, RNF115, TXLNB, PLEKHA5, IFT122, MYO3A, ACSS3, NRN1, ASNS, PSMD1, CHST10, TRIM62, DDX17, TXNL4A, PCBP4, CATIP, DRAM2, HSPBP1, SOD1, FAM204A, LRP12, PELI3, PTBP1, SLC25A26, CZIB, N4BP2L2, DAW1, CFAP210, USH2A, ENTREP3, NUP214, FGFR1OP2, C6orf120, SKAP1, PEX5L, SLC35E1, LGALS8, SLIRP, SLC39A8, UBAC2, FRYL, SLC25A37, SPAG6, TSPAN2, APH1B, SLC36A4, PLIN5, OSTM1, DNAL1, EML1, KHDRBS1, DZIP1L, RPS6KA5, RGS22, DEDD2, ABHD12B, JMY, PLPPR5, MAEA, FABP3, DDX56, TMEM67, C1orf53, PKIB, EIF3G, FAM50A, TOR2A, AGBL4, FRAS1, CYB5R1, PIAS2, ABRAXAS1, TCTN2, WASF3, TMEM182, RAB2A, HMG20B, TSC2, CDIPT, ACTR10, BPGM, SLTM, RUVBL2, NDUFS4, EFNB1, PPP1R9B, USF2, CPEB3, INTU, DSCAML1, WASF1, NDNF, STN1, PLCH1, MBTPS1, HENMT1, OCIAD2, MREG, SMYD2, COQ6, TUFM, PDE7B, ADGB, SCN9A, FAM227B, MAZ, ARID4B, DLG2, SPATA18, MEIS2, IP6K3, SLC35F5, CLGN, SNX2, PEAR1, BEX3, SULT1C2, DACH1, CYCS, CYP26B1, MMAB, YTHDF2, CDC25B, GTF2IRD1, AGT, RGS12, BEX1, GNG4, RIMS2, PGK1, YWHAH, ENTPD4, WRN, ST6GAL1, TTC5, MIF4GD, SLC67A2, ILKAP, GRM7, TMEM9B, LNPK, PDXDC1, MRNIP, TTC14, ADPRHL1, HNRNPUL1, DBNL, CLCN4, RBKS, PARVB, DZANK1, SYT4, USP33, ANKRD24, SYN1, STRBP, CUTA, RIBC1, HMGCS1, PNMA1, HDAC2, ERP29, FHIT, PARD3B, SRRM2, C22orf39, CD14, CFAP100, VPS26B, PACC1, ADGRB3, BAIAP2L2, FAM76A, LRCH3, DZIP3, TOGARAM1, YIF1A, SLC35F6, ATP6AP2, NME7, THOC7, TUBB4B, EGFL7, SMG7, ENGASE, GLRX5, EIF3E, FADS2, WHAMM, MINDY4, FBXW9, MORN5, DNAJB12, COMMD3, TRAPPC4, ETNK1, MRPL43, NDUFS2, CACYBP, EID2B, CASP9, FRA10AC1, SH3GLB2, KLF12, GTF3C2, SBNO1, PAF1, TMEM65, MLLT1, CLPTM1, KDM5A, SCOC, DRG1, FKBP4, PCDH15, MRPS34, TSNAXIP1, FSIP1, GPSM2, FBXO17, WDR38, STIM2, SLC38A8, DLG1, RAB32, SLC7A14, IFNLR1, HNRNPA3, HNRNPA2B1, PTGFRN, PDCL, ETFRF1, LNPEP, SPOCK3, CCDC157, NR2F6, DGCR6, RSRC2, WDR73, ATP5MC3, NDUFS3, ZNF385A, RALYL, CFAP299, OCM, TM7SF3, OS9, ZNHIT2, MOK, SPAG1, PRKCD, UBN2, ITCH, LONRF2, LRRC71, NOVA1, DNAH7, HAX1, PSENEN, NPHP1, POLD3, EIF3K, WDR13, WDR46, IFT140, FBXL13, FUCA2, CCDC186, FMC1, DCAF6, VSIG10L2, AKNAD1, CA12, MOAP1, GALNTL6, DHPS, CFAP221, SKIC8, ANKRD39, NEK10, OAZ2, SLC27A3, ARPC2, ZNF787, RNF167, MLST8, CYB561, IK, PAX2, ATXN10, DTNA, AP1M2, IDH2, SPPL2B, CFAP70, BRI3BP, NIPAL3, ELOVL6, GIPC3, GPNMB, DENND6B, SLC22A23, UXS1, TIPE1, SEMA4C, PPP1R42, RNF145, NUB1, NSDHL, HLA-DQB1, MED19, FBXO3, ESCO1, NECAP1, SIX1, NLRP1, ARL6IP4, CDH23, RO60, USP18, HIP1R, THYN1, CIMIP5, COQ5, USP2, UBA1, PSD, CARHSP1, SDHC, WDR25, MLEC, WDR54, COMMD8, GRAMD1C, GSK3B, CLDN5, ACACB, PCDH7, DGKZ, PRADC1, SCGB3A2, LYPLA1, EIF6, JTB, NUDT16L1, SLC25A28, OGDHL, CCDC85B, ENSA, ATP5ME, CCDC146, MAPK8IP2, PTPRN2, DNAI1, DNAJA2, BAG6, TCEAL3, TSEN34, ZNHIT1, NEK11, CFAP298, CCDC180, FRRS1L, FIS1, SEMA6B, PBX3, MAPK12, AGTRAP, CNBP, TESC, PPFIA3, PGA5, AKR1A1, C11orf87, TTC7A, SEMA3E, CSPP1, DHCR7, KIFBP, NAP1L4, PIGK, SUGP2, UFSP2, CIRBP, SERTAD3, CISD1, SHC1, AQP11, TASP1, HMGB2, TUBGCP2, SSNA1, TRAPPC6A, DDX54, SNAP25, TOMM22, SLC60A2, TBC1D15, MGST3, JAG2, DNAAF3, ACTL6B, ANKZF1, DMAC1, CDC40, GMDS, BMAL1, ORMDL1, GPAA1, ARMC8, SCAMP1, HPCAL1, MLF1, CTSA, DENND1A, LGALS3BP, DNAI2, GON7, MAP2, RTF1, NDN, CALM3, PRKAR1A, TRAP1, PTDSS2, ARRDC1, AASDH, VCF2, SPINK2, EFHC1, CCS, ANKRD9, VPS13A, PRDX2, CBY1, MBD2, FNIP2, BCAP31

Column: 41467_2024_48491_MOESM6_ESM.xlsx-Figure_S4c-Unnamed_7
Genes (531): MMP16, FBXO36, CCT7, IFT74, COPS6, DCTN3, COPS8, PCSK5, PCDH20, DYNLRB2, NRXN3, YBX1, MT-ATP6, HAGH, CXXC5, HOMER2, SLC8A2, OSCP1, GRIPAP1, GABRB3, SRRM3, RPGR, CAMK2N1, DNAJC12, LRP11, GRXCR2, ENPP4, RBFOX2, PLS1, CGN, DNM1, VBP1, CLXN, AP2A1, RXRA, SERTAD2, IFT22, PGM2, SPEF1, ZBBX, HIPK3, MPDZ, TWF2, DNAH9, NDUFV1, FANK1, PPP1R16A, STRC, TAFA3, HOOK1, PEBP1, MT-ND3, RAVER2, ERICH3, TMBIM4, AFTPH, MYCBPAP, AIG1, NDUFS6, AHI1, CIB3, FBXW7, NDUFA5, ZDHHC16, CD164L2, EPS8L2, RNASEH2C, RSPH4A, RDH12, CABP2, SMAP2, ODAD2, SPRYD7, SHROOM3, GRXCR1, MT-ND1, CCDC68, SPEF2, TACC2, WWC1, CIMAP3, PRPF8, CABP1, DYDC2, CDK14, TMEM59L, PDK3, TRAK1, COX5B, B4GAT1, CFAP119, LHX3, SMPDL3A, LRRIQ1, TMF1, HOPX, KIF27, SLC25A14, DUSP26, MTSS1, CCDC39, NDUFB8, CAMK2B, PALM3, ARF5, MAPK8IP1, CRYZL1, CACFD1, EVL, NUDCD3, NEK5, NEFL, DNM3, CXXC4, CFAP46, SPA17, CHRNA9, BSG, KCNB1, COX8A, UHMK1, IDH3A, RSPH1, ANKFN1, LRRC73, UQCR10, SRRM4, PFDN6, SRCIN1, COX6A1, CCT5, NHERF2, COX4I1, LRBA, XIRP2, DNAH5, LRTM2, STRA6, SPAG16, NDUFB7, DRC2, ATXN7L3B, DYNLL1, ATP6V0B, LRRC27, CDC42BPA, PLCE1, RNF157, AP3M2, DNAJC5B, SHISA8, GDAP1, TEKT1, MDH2, KIF9, SYT13, TIMP2, COX5A, MTUS2, SYNJ2, NPTN, ATP6V1B2, MAST2, FAM107B, ABHD14A, DRC10, MAF1, PACRG, STK32C, KNCN, FSCN2, IQUB, HFM1, SLC38A1, RHOBTB1, KCNAB1, HINT2, TANC2, CFAP43, NME1, SKOR2, MYO1H, ESPN, SYNE4, TMEM63B, RFX3, UBXN10, TMC1, XRCC5, EPS8, SRD5A1, DRC9, PLEKHO1, MT-ATP8, YIPF3, ARF3, DNAAF11, CCDC30, TTC29, MYO3B, FAM32A, PRKCZ, ELMOD1, LRRC43, CALM1, RDH14, AP3B2, CFAP91, PCM1, SMIM5, SGIP1, MKRN2OS, NME5, KIZ, ZMYND10, MRPS6, ATP1B1, EFHD2, SPOCK2, WDTC1, CHIC2, UQCR11, PAK3, CDK5RAP2, HEBP2, PGM2L1, IFT81, RPGRIP1L, BAG2, CPEB4, UBXN6, ATP6V1G1, PTPRQ, SHANK2, SKOR1, HMGN3, NAE1, FEZ1, SCAND1, ADSS2, LRRC57, SCG3, SNRNP27, EMC4, STMN3, HYDIN, SH2D4B, ADAM11, PCLO, CERS5, ATP6V0D1, DNAI4, TMED4, ATP6V1D, COX17, UBL3, BMP2, TUSC2, ARMC2, CFAP44, THOP1, TTLL7, AK9, CTXN1, EFCAB10, IFT38, NDUFV3, CLRN1, NDRG3, NUP153, DLL1, TMEM178B, TRIOBP, SMPX, H1-2, MSRB3, LRRC9, MRPL23, PGRMC2, POLR2G, MRFAP1, PITPNA, PKIG, CREG2, DNAJB13, CCDC40, MT-CO2, CHRNA10, MADD, ANKRD66, CAPSL, IDH1, SAXO4, TMIE, CETN2, REEP3, PHACTR2, DHRS3, MYO7A, NDUFB10, RNF11, DRC1, ACAT2, OSBPL1A, MLF2, ELOVL4, CLTA, DYTN, APBA1, CYLD, MRPL14, AKAP6, TLE3, MT-CO3, NAA38, TMEM216, MANEAL, UBTD1, CCT4, IFT27, MT-ND5, YPEL3, KCP, FIGN, CCNI, DNER, KIFAP3, NBAS, CCDC181, AAK1, LRRC10B, DNAI3, IFT20, RNF128, SCG5, RAB15, PRKAR2A, ATP2B2, DNAL4, ODAD4, ADIPOR1, SYT14, ENKUR, PAFAH1B3, COQ4, MAGI3, DCDC2B, IFT88, MAP1LC3A, KCNMA1, CFAP53, AKAP9, MAP9, UQCRC2, ANTKMT, MT-ND4, PHIP, FAIM2, CFAP74, EID2, SEMA3A, DYNC2H1, DYNC2LI1, CFAP77, FDPS, DRC4, DYNC1LI1, LSM4, MYCBP, CASZ1, ATP8A1, H2AZ1, CLIC5, TXNRD1, RELT, SYP, RAB3A, POU4F3, PTPRZ1, FAM222A, DNAH6, RUNDC3A, PTPN3, CDH18, RPN2, RIMBP2, EFR3A, ABCA5, TRIP12, TMEM183A, LMAN1, BEX2, NEFM, ARHGAP24, CCT2, PLSCR5, TRNP1, MYO6, COXFA4, IRX2, NDUFB11, CYS1, RSPH9, GHITM, PCSK1N, RAB3IP, MAPK15, NDUFA2, G3BP2, NDUFV2, UBE2M, DDX1, ALDH1A3, DTD1, CENPV, CRIP3, AMIGO1, PDZD7, PSIP1, PGAM1, LRRC8C, NDUFAB1, MNS1, CCT8, ARL3, CFAP126, KIF18A, MORN2, FAM81B, CFAP69, FRMD4B, PHTF2, TNFRSF21, CFAP54, TEKT4, KIF3A, CPE, CDKN2D, REV3L, RAD23A, BDNF, APP, ICA1L, LOXHD1, ABLIM3, AHSA1, LGMN, MDH1B, DPH6, PPP1R37, NDUFB9, BTBD3, DYNLRB1, AKAP8L, RUVBL1, SPCS1, AP2B1, TECR, GCC2, TEKT2, BBOF1, CHCHD10, NDUFC2, TTC21A, LYPLA2, DYNC2I2, DPCD, CD82, ATP6V1A, CHD9, INSC, SNAP91, UBXN11, ME1, NUDC, POPDC3, NDUFB5, NIN, UNC80, SLC1A5, ANKRD26, CALM2, GLTP, PSMB6, PPIL6, CUEDC2, CCP110, CCDC33, FOXJ1, UGCG, FAM184A, SLK, TNC, LMO7, SRI, ADGRV1, ATP6V0A1, SNCG, PPID, ERC2, RPH3AL, ECH1, SYT1, LMOD1, POLR3GL, SPOP, ARPC1A, PTOV1, LYSMD2, UBE2E3, SAMM50, TRIM36, CFAP36, LPGAT1, SQLE, SREBF2, VDAC3, DYNC2I1, RARB, GFI1, CEP126, MT-ND2, PPP1R27, DYNLT2B, MT-ND4L, SLCO3A1, PPP2R5B, GPR156, IQGAP2, LZTFL1, TSPAN13
